Paper: PMC7938200
Gene lists read by software from the paper's tables and supplementary files (Rummagene). Names were converted to human gene symbols, whatever the organism studied; row order is not kept.

Column: main.nxml--Cytokine; main.nxml--Unnamed_0
Caption: treatment, analysis of variance with repeated measures was performed, with the results shown in **Table 5**  Repeated measures analysis of group (SSNS vs. SRNS) and treatment (pre- vs. post-treatment with glucocorticoid)IFN-γMIP-1αIL-6IL-1βTNF-αIL-7IL-12IL-8VEGFIL-13IL-5G-CSFMCP-1FGF basicIP-10IL-10EotaxinIL-4PDGF-BBIL-17ARANTESIL-1raMIP-1βIL-2IL-9
Genes (14): CCL2, CCL5, CXCL10, IL10, IL13, IL17A, IL1RN, IL2, IL4, IL5, IL6, IL7, IL9, VEGFA
